Paper: PMC10963232
Source: Rummagene, which extracts columns of genes from supplementary tables. Genes are given as human symbols even where the study used another organism, and not in the table's order.

Column: mmc5.xlsx-A_hESvshLS_DMRs-ENSEMBL
Genes (649): IPO8 NUDT7 OR1S1 SPATA17 ZNF493 RXRG STK32B PLD5 ITPR1 GABRG1 VAT1L MPPED2 TDRD5 COL27A1 PEX2 ARL6IP6 RGSL1 LIMCH1 NRXN1 ZNF626 MAP3K7 FOXN3 ACSM1 TAFA2 CPB1 NUDT12 MTDH OR52B2 DOCK4 KCNB2 PDILT EFHB MAP2 MINAR2 ARHGAP28 EYS APBA1 CADM2 TSPYL5 TYRP1 LMO3 PAK5 LRRC63 COPS7B COP1 FTMT SBSPON ATP13A5 TACR1 ZNF717 NME8 RUNX1T1 SLC24A5 HSPB3 IQSEC1 LRRC7 LOC124906010 GALNT13 SLA GREM2 NPFFR2 TLL1 ATRNL1 DEPDC1 LCP1 OR52R1 OR4A5 DYNC1I1 SELENOP OR2AG2 ANKRD30A KCNH5 TDRD3 IGF1 PPDPFL CCDC196 SIRPA ISOC1 RARB FAM181B DPP10 C14orf39 ITGA9 CLDN18 TNR HACE1 SYT9 TLE4 PTPRM RIC3 SPATA7 TRIM21 EPM2A TNKS SLC17A8 MARCHF1 NRSN1 FSTL5 PRDM6 STXBP5 NPHS2 OR9Q1 PLCB4 NAT1 MT1HL1 ANKS1B SPHKAP ZNF391 KIAA1217 TUSC3 HSD17B4 HCN1 GABRB2 WNT5A CADPS MROH9 LOC112267897 HSF2 EPHA4 KHDRBS2 ARL15 MITF CDH20 ARPP21 CAPN13 ZCWPW2 MDFIC2 ZNF879 PATE4 PEX5L NOS1 SUGCT OR52K2 COL25A1 RGS5 PTPRD POGK NEBL PCDH17 CPO OXCT1 SNX18 TYR ADAMTS17 SCN7A IMPG1 PPP1R2B DDX18 GDAP1 BNC2 CLVS1 FPGT-TNNI3K GPR63 LMX1A UMOD ATPSCKMT KBTBD8 DMAC1 AOAH SLC9A9 DAB1 POTEC FZD8 TIMD4 HOXB3 KHDRBS3 HTATIP2 LOC102723475 PROS1 KIF6 GPC5 EN1 IL7 EMC2 MAGI2 PDZRN3 MSH4 ROBO2 ALK VAV3 TMEM114 PACRG STOX2 CRIM1 SPART KCNIP4 TNIP3 TAFA1 GYS2 GABRA6 SMIM31 MUC19 EPB41L3 MEIS2 PRKG1 DCDC2 KCTD16 ZNF678 CPS1 NDST4 LRMDA MAT2B L3MBTL4 TMPRSS15 TMCO5A GRM5 RPS6KC1 NPSR1 MSR1 MPHOSPH6 FCRL5 SEMA6D FCRL4 DRD5 MAGI1 FBXL4 HSD3B2 JAM2 DNAH9 FOXP2 PLCB1 DRAM1 DCDC1 LSAMP CXCR4 WWOX CNMD SLC22A10 OR6A2 CDH12 MGAT5 NARS2 TAS2R1 HUNK SPAG16 PDGFD RTN1 CYRIA DIPK1C GRM3 OR1S2 DHFR2 GLT1D1 PTPRG GRM7 SLC2A9 DLG2 C12orf75 GABRA2 PDGFRA DLGAP1 RPL10L CMC1 RPS29 ZNG1E LYPD6 OLFM3 ADAMTSL1 VWA5A ZNF682 HMX2 RBM26 TRDN ELMO1 VWC2L NRXN3 JAM3 GOPC OR10D3 EPHA6 METTL24 CBY2 MYT1L CWH43 CALCB APBB1IP TUB STK33 OR6C68 OR10A4 SFRP4 PPP1R3A NEGR1 TFEC RNF180 PLXNA2 LAMA1 PARD3B TTC29 FHIT CACNA2D3 SEM1 OR52K1 EPHB1 ATOSA MSRA FAM170A KSR2 GHR KLHL1 SPEF2 TPTE PRDM16 DTNA MAN2A1 PRELID2 ZBBX C8A XKR6 CCDC66 TENM4 ACADL TENM2 RGMB DDR2 SLIT3 CNTNAP2 GLYATL1B TNN KIF26B SERPINI2 TMEM200C ZNF385B ROBO1 PBX1 CNTN1 PIGN TG GPATCH2 FAXC PDE3B GUCY1A2 CFH NCKAP5 TMEM108 KCNK10 ZDHHC11 RGS7BP TERF2IP RSPO2 CXCL12 RIMS2 ST6GALNAC3 ADAMTS18 SLC4A4 NXPH1 ANO4 NELL2 CSMD1 CSNK2A2IP TNS1 DCSTAMP MACIR SLCO5A1 LMNTD1 GRIA2 SATB2 ST6GALNAC5 TMEM135 HAVCR1 STAB2 SEC61B NKAIN2 PLCL1 SERTM1 RGS7 RFX6 OR10Q1 EDNRB BEND5 CADM1 CFHR2 GP2 MEI4 TMEM117 DCT MAEL SPOCK1 CREB5 HS6ST3 ERBB4 PLEKHA6 ZNF90 SDC2 ATP13A4 CNTN4 SPATA18 ATP2C1 GABRP BUB3 ADGRL2 CLU GATA2 PID1 PJA2 DNAH6 DCDC2C NEUROD6 DTNBP1 PHACTR1 FAM110B CACNA1C FBXL17 COL19A1 GRM1 OR56B4 IRAK1BP1 ZNF804B ELAPOR2 PRDM5 RIMS1 OR52M1 HMCN1 BEND4 SGCD NRN1 DCC CTNND1 AKAP7 CSMD3 NUAK1 NCALD ANGPT1 CCDC90B GMNC GRXCR1 LYRM9 SUMF1 OR10W1 ADAMTS3 PCDH8 OTOL1 XYLT1 MDGA2 OOSP4B ZMAT3 RAB28 KCNH7 ANO5 FGF12 COL6A6 PLAAT1 SMARCA2 RYR3 GAD2 EPDR1 NREP BCHE CNTN5 SV2B LRATD1 SLC44A5 SMLR1 GC SYN2 ZNF804A SLC35F1 PRR16 CTNNA3 FHL5 TENM3 PDE1A SAMD5 OBI1 EBF1 BMPER CLINT1 LRRCC1 ZNF273 DIPK2A FMO2 GOSR2 OR9I1 COX7B2 LHFPL6 SLC27A6 HHAT LRP1B TRMT9B TPK1 HS3ST3A1 EIF3E MAST4 CA8 AUTS2 USH2A EVA1A ZNF704 UBXN2B OR4F6 FMN2 BCL11A TBC1D32 FOXB2 CDH6 IGSF11 KCNMB2 LRRC4C AXDND1 NDNF TMTC1 TRPM3 LGSN MBD2 GALNTL6 CNTNAP4 ANKRD6 ATP7B ANKRD30B CORIN PCDH9 LDB2 KAZN NUF2 TSHZ3 ONECUT2 KCNH8 WDR49 URB2 DISC1 LRRC30 CDH13 TRIM9 IRX3 TTC28 TSHZ2 MC2R ZFP30 ZP4 MARK1 EMB NLRP6 TMEM232 LRFN2 ARHGAP31 OPCML CCDC85A RNF152 CDC14C OR4C5 FLACC1 SCART1 BBS9 SEC16B GLYAT AMER2 CCT8L2 UNC5CL MCTP2 KCNQ3 SYNDIG1 DACH1 SEMA5A DIAPH3 STARD3NL RBM11 NLRP1 GAS2L3 TFAP2B OLFM4 ATOH1 TYW3 ADAMTS19 COL11A1 ERC2 CYP7B1 PTPRN2 CHSY3 ENPP6 CPA6 SH3GL2 CNTN3 NEFM KRTAP20-3 ZNF716 DPYS PATE3 NRG3 LNPK PDZRN4 KCNK13 IPO11 EPHA3 PAPPA2 PLSCR5 SYNE1 LHX8 PHYHIPL TAFA4 PKHD1 GPM6A NLGN1 ESRRG GLYATL2 CCDC169-SOHLH2 PCTP RALYL NOG KCNJ3 MZT1 FREM1 LRRC9 DEFB134 FAM53A RAB6B PALM2AKAP2 KLHL32 EPHA7 NDST3 ARHGAP44 DOCK10 PI15 SGCZ MAF RHOJ CHD6 CPQ XIRP2 PRLR FOXD4L5 PCSK5 BRINP2 ARG1 GPC6 SERPINI1 ZNF385D ZFHX4 ANKFN1 THNSL2 CTNND2 B3GALT1 ZNF737 PMFBP1 TMEM74 PPP1R17 LRRK2 ALCAM KCNS3 RYR2 CACNA1E PRKN PDE4D ETV6 APELA LINGO2 SYNPR SCN8A ERO1B FAM78B

Column: mmc5.xlsx-A_hESvshLS_DMRs-geneSymbol
Genes (654): PLD5 ETV6 SH3GL2 EMB NARS2 HACE1 FREM1 OXCT1 ATP2C1 LOC105375817 TSHZ3 PRDM6 SEM1 OR52B2 MC2R DEPDC1 CXCR4 PTPRD APELA ZNF717 B3GALT1 NLGN1 TLE4 PPP1R17 CPO TRIM21 GDAP1 KCNK10 CBY2 CPA6 OR10W1 PBX1 KBTBD8 HHAT CDH6 PI15 COP1 SATB2 ERC2 RFX6 GLT1D1 NOG TENM2 NPSR1 MDGA2 FZD8 SMLR1 OR10D3 SLIT3 SUCLA2 LRRC4C MEIS2 TMEM114 DCT FTMT ITGA9 TUSC3 CDH12 CLVS1 PDZRN4 ALK OR1S1 CRIM1 NEGR1 TLL1 HOXB3 RIMS2 GABRG1 GRM5 COL25A1 EDNRB LRRCC1 GRM7 TYW3 TIMD4 UMOD AUTS2 SFRP4 PARD3B LRRC30 HCN1 DPP10 SYT9 ZBBX FBXL17 SLC9A9 DIPK2A TARP KCNQ3 OTOL1 SDC2 ARPP21 MROH9 DTNA ZMAT3 ANKRD30A EYS PLCL1 GABRP NDST4 HSD17B4 CNMD LYRM9 KAZN HTATIP2 NDST3 MPHOSPH6 GPM6A PHYHIPL SERPINI1 PDE4D WNT5A GUCY1A2 MAF CPB1 EPHA3 LRATD1 GAS2L3 HSF2 DIPK1C EPM2A CDC14C GRM1 IQSEC1 TAS2R1 EPHA7 FLACC1 LOC112268080 C8A PLCB4 RTN1 OR1S2 THNSL2 ADGRL2 PDZRN3 LMO3 CNTNAP4 STXBP5 DHFR2 FPGT-TNNI3K GPR63 SPAG16 MPPED2 NRXN3 ZNF626 KHDRBS3 LDB2 LRRK2 DISC1 PROS1 KIF26B RYR3 CNTN4 KCTD16 OR52M1 TMEM232 ELMO1 DCDC2C USH2A ADAMTS18 GAD2 AMER2 MACIR ATP7B PRDM5 PCDH8 CTNND2 TFAP2B TMEM200C MITF PKHD1 RIMS1 RPL10L ZNF737 ARHGAP44 FHIT SMARCA2 ACSM1 NEBL ISOC1 DCDC1 ENPP6 NUDT12 TRPM3 PDGFD NOS1 ADAMTS17 TTC29 C12orf75 ALCAM SPATA17 OR6A2 CACNA1C LRP1B HSD3B2 SGCD ZNF879 PIGN GLYATL1B PALM2AKAP2 IL7 KCNJ3 SERPINI2 FHL5 PTPRG ZP4 COL6A6 PRELID2 PDILT MYT1L EPHA6 TYRP1 PRKN FOXN3 KHDRBS2 CSMD1 OLFM4 DDX18 LOC112267897 CAPN13 OR6C68 DDR2 RGMB MDFIC2 TNIP3 MAP3K7 MBD2 TDRD5 ZNF660-ZNF197 GABRB2 TAFA2 METTL24 STARD3NL VAT1L ATOSA ELAPOR2 ZNF804B MAEL SLC27A6 EPHA4 GHR SMIM31 BUB3 NDNF TYR PCSK5 CADM1 OR9Q1 SCN7A SLC4A4 OR2AG2 CWH43 LOC107987235 ATP13A4 GALNT13 DACH1 KLHL1 PHACTR1 WDR49 SNX18 SLC35F1 PID1 OR52R1 NELL2 NLRP1 SLC17A8 CDH13 PACRG DMAC1 RIC3 DCC OR10Q1 DLG2 IPO8 HSPB3 LHX8 SIRPA TAFA1 COPS7B TNN CCDC85A MARK1 XIRP2 FGF12 LYPD6 RPS29 RAB28 TNR OR9I1 KLHL32 BMPER ZNF273 PEX5L CMC1 RSPO2 SPHKAP CNTNAP2 PPDPFL ZNF678 PRKG1 CCT8L2 ZNF704 PDE1A PRDM16 HUNK BNC2 MZT1 ANO5 DCDC2 MUC19 CADM2 EPDR1 KCNB2 NUAK1 RGSL1 PLEKHA6 NPHS2 SCART1 NUDT7 TMEM117 LAMA1 MTDH FCRL4 KCNK13 TMPRSS15 NXPH1 FSTL5 LRRC7 MSRA DOCK10 OOSP4B PMFBP1 WWOX NRN1 OR10A4 VWA5A ANKRD30B FMN2 NPFFR2 TG ERBB4 TDRD3 RNF152 MAP2 GABRA6 GLYATL2 ARHGAP28 KSR2 HAVCR1 ZFP30 DIAPH3 ANKS1B VAV3 GP2 TPK1 NEUROD6 ANKFN1 FAM110B ITPR1 ZNF391 ADAMTS19 SLC44A5 SPOCK1 FOXP2 MAGI2 FOXD4L5 ROBO2 GPC5 CACNA1E PTPRN2 SLC24A5 APBA1 CLDN18 RALYL PRLR FAM53A NKAIN2 GREM2 RGS7 CTNNA3 GYS2 MINAR2 RGS5 PDE3B TAFA4 LRRC9 HS6ST3 DNAH9 ADAMTS3 ARL15 FMO2 SPART CLINT1 FAXC NRG3 CCDC169-SOHLH2 TSPYL5 SUGCT TACR1 AXDND1 SLA SUMF1 NLRP6 IGSF11 BEND5 OBI1 SYN2 MAST4 TBC1D32 CCDC196 RXRG PEX2 SBSPON RBM11 ZNF385D SCN8A SPATA7 CALCB ZNF716 SERTM1 RGS7BP KCNH7 FOXB2 CSNK2A2IP URB2 OLFM3 SAMD5 APBB1IP NME8 SYNDIG1 KCNH8 PATE3 SEC61B SLC22A10 SELENOP LIMCH1 STK32B MAN2A1 OR4C5 HMCN1 ATPSCKMT PLSCR5 GMNC CACNA2D3 BCHE LHFPL6 EPHB1 OR52K1 TMCO5A MEI4 TRDN OPCML MSR1 DNAH6 ADAMTSL1 GATA2 SLCO5A1 BEND4 TNKS PPP1R3A BCL11A ZNF385B CNTN5 CPS1 RBM26 PRR16 MAGI1 CCDC90B ZNF493 ARG1 EMC2 FAM78B SEMA5A DAB1 ESRRG OOSP1 GABRA2 ZNF90 CHSY3 CNTN1 TMEM108 IMPG1 PJA2 LRRC63 RNF180 MGAT5 DOCK4 ZFHX4 SV2B ST6GALNAC3 EBF1 JAM3 PLCB1 KIAA1217 UBXN2B NEFM NAT1 RARB SLC2A9 CFH ATOH1 PLXNA2 NREP RPS6KC1 NUF2 POGK TENM3 EPB41L3 ATP13A5 HMX2 COL27A1 PCDH17 LINGO2 MT1HL1 L3MBTL4 DEFB134 OR4A5 LRFN2 OR4F6 PLAAT1 CXCL12 LMX1A COL19A1 COL11A1 DCSTAMP GRXCR1 DRD5 TSHZ2 TENM4 PAPPA2 NCKAP5 CLU FAM181B RYR2 UNC5CL CHD6 DRAM1 PPP1R2B TPTE ST6GALNAC5 LMNTD1 TRMT9B LSAMP GPATCH2 TFEC SYNE1 STOX2 PATE4 CADPS GOPC ERO1B KCNH5 SYNPR NCALD KCNMB2 GPC6 NRXN1 RAB6B MARCHF1 PCTP LRMDA LCP1 IGF1 TNS1 CA8 TMEM135 COX7B2 EIF3E XYLT1 KCNIP4 ZNF804A SEMA6D ONECUT2 JAM2 TMEM74 BRINP2 XKR6 TRIM9 C14orf39 TTC28 KRTAP20-3 CYRIA ATRNL1 GRM3 DTNBP1 ROBO1 ZDHHC11 ARHGAP31 TMTC1 EVA1A GC ANKRD6 SGCZ CTNND1 CNTN3 DLGAP1 PDGFRA ANO4 CFHR2 AOAH SEC16B GLYAT FAM170A ZCWPW2 LGSN OR52K2 TUB MAT2B ARL6IP6 ACADL STK33 GOSR2 GALNTL6 FCRL5 CYP7B1 STAB2 ZNF682 EFHB CORIN CSMD3 SPATA18 RUNX1T1 GRIA2 CCDC66 SPEF2 AKAP7 FBXL4 RHOJ EN1 LOC107986837 LOC102723475 DYNC1I1 OR56B4 ZNG1E DPYS HS3ST3A1 POTEC BBS9 LNPK NRSN1 CPQ CDH20 MSH4 PAK5 IRX3 KCNS3 KIF6 ANGPT1 CREB5 IRAK1BP1 PTPRM VWC2L MCTP2 PCDH9

Column: mmc6.xlsx-A_hNvshT_DMRs-ENSEMBL; mmc6.xlsx-A_hNvshT_DMRs-geneSymbol
Genes (268): TATDN1 IMPA2 ECEL1 PTPRE PRKN NR2F2 FOXF1 PCDHA8 MSX2 EVX2 PEX5L CATSPER3 ZNF154 BCR PCDHGA2 SLC4A10 REEP3 DCHS2 NXPH1 SLC39A14 OLIG2 PNPLA7 TLX2 RRBP1 ZNF444 SH3BP5 MGRN1 KYNU XKR4 GTF2IRD1 CSMD1 NPTX2 MSX1 POM121L2 FZD10 KCNA3 ASCL4 PCDHB14 ZSCAN1 NPBWR1 SEL1L PDZRN3 OTX2 HMX1 TBX4 NKX1-1 LHX8 SLC32A1 FOXB2 GRM6 PCDHB13 PCDH7 PTF1A ADAM12 SLC45A1 ZNF135 THAP12 PRLHR GATM SOX17 ZSCAN18 ZNF536 HOXD9 SLCO3A1 KCNG3 MKNK1 GDF7 TRPC6 NPR3 EHBP1L1 SFRP1 LSAMP SPATA3 MDGA2 PCDH8 TFAP2A JPH2 KBTBD13 NR2F1 PBX1 GALR1 DCDC2C GPR6 HLCS POU4F3 CERKL MGST1 SKOR2 HOXA2 FUT1 HOXD3 ELK3 ITPRID2 SYNE2 PCDHGB3 OTP WFS1 PCDHGB1 APBB2 NKX2-2 TAOK3 ZNF529 RBFOX1 PCDHGA12 HEPACAM ABLIM2 FOXD1 PITX1 PXDN NEFL C1QTNF4 NUPR2 CRMP1 RPS6KA2 NEFH AJAP1 PCDHA6 TMEM132C PCDHA11 GABRG3 RBM19 PELI2 PCDHB3 GAD2 CBLN4 FAM151B EBF2 SORCS3 IRX1 CDH4 THSD4 NTSR1 CCNA1 SPINK1 ZAP70 AP5Z1 PCDHA1 SH2B2 SIM2 PIKFYVE ADAMTSL3 CHFR ZNF735 YJU2B RETREG1 SORL1 TWIST2 ADCY8 IRX3 SULF2 A1BG ARID1B TRIM58 GET4 SIX6 GBX2 LAPTM4B PCDH17 UBE2H LRRFIP1 KCNG2 ADAM8 TRIP11 TFAP2B DPP6 SLC6A19 HTR1A DMRT3 PCDHB10 ST6GAL2 STOX2 UNCX PCDHA10 SEMA5A ADCYAP1 PCDHGA7 POU4F2 PAX6 SELENOP CHST15 LNX1 SHH TTC6 EPS8L1 PCDHB12 SQSTM1 CNTN4 TCERG1L ADAMTS20 ZNF462 FOXI2 ALX3 BARHL2 PCDHA13 FER KCNS1 HMX2 PCDHA2 C3orf22 SPAG9 TRIM71 NT5C2 SKOR1 GPR26 GHSR LHX3 MLNR PCDHB6 GABRA5 PCDHA12 DNAJB4 TLX3 IRX2 NEFM VWC2 LPAR5 STYK1 CHAT PROB1 KCNC2 FOXG1 ADGRL4 WDR97 CDC42SE2 TENT5C TPM4 SHOX2 RASA3 FZD5 ZCCHC14 BAHCC1 PPP1R3C SOBP PRSS3 DOK4 PLA2G6 ZNF274 ARID3A MYOD1 CELA3A SIX1 TOR4A DBX1 TMEM271 HSF1 SGCD BNC1 OSR1 ISLR2 CD163L1 PSEN2 CYB5A NKX2-4 GALNT17 HAS1 RNF19A FOXB1 PCDHA3 TXNRD3 GTF2I HERPUD1 ASB18 TBX20 PCDHA7 FBN2 POU3F3 KCNC1 EBF3

Column: mmc10.xlsx-A_Subtype_DMRs-ENSEMBL
Genes (1178): FXN CACNA2D1 ARHGAP32 PKDREJ TRIM16 RPS6KC1 RAB40C OTOGL LLGL2 TMEM185B CAPN8 SP8 C1orf87 SH3BP4 TBC1D5 ARHGDIA VOPP1 NFATC1 TTYH3 LGALS3 CACNB2 SLC35E2B MSI2 ST6GAL2 FOXP2 GAS6 PRKD1 STEAP2 AGBL4 KHDRBS2 PGS1 HAND1 LGALS4 CNNM3 PECAM1 KLK5 UBALD2 PKIA HES1 EXT1 CD300A PAG1 UNC5C CTSE GBX2 DAB1 SPINT2 OBI1 SIGLEC6 PTPRO PSD3 ZC3H7A ALX1 ZNF540 KDR SERINC5 TECRL PRMT8 SH3RF2 SKI STIL NRSN1 RNF32 SORCS3 RXRA TAS2R1 ACTRT2 EYA1 DAB2IP TNK2 LRP1B DRD1 OR10Q1 FLNB SKP2 AGR3 WWC2 TINAG FAM135B PDZRN4 CDR2L SDR16C5 WSCD2 FNDC3B CDH17 NLRP11 PRKCA TPD52 MRGPRX1 GRAMD4 STC2 ANKRD36C LRCH1 GCNT3 KL MMUT MEGF6 CHDH DGAT2 SUSD6 PPARA IL17RE SIRPB2 KALRN SIGLEC8 NSMCE2 TTLL11 ARL15 TRABD2B PRKCE KRTCAP2 GRAMD2B TEX44 SFRP4 AUTS2 SPOCK3 NDRG1 MINDY1 CACNA1E HOXA2 KCND2 SORCS1 SPTLC2 RELB AFF1 SNORC NLRP1 SEPTIN9 CRACD CAPN9 SLC25A25 BLACAT1 MECOM PLEKHA7 EGFR ANO5 TMEM108 ABTB2 CAPZB PALLD CELA3A CNTN6 PLSCR5 ARID1B CFAP299 MYH14 SLC37A1 ARHGAP28 ISL1 SAE1 OR5K2 NHSL1 CYP26A1 INAFM1 OR2T11 TCTN3 ALPK2 SLCO3A1 DSCAM HPCAL1 COL8A1 ZNF367 DDAH1 GBE1 TWIST1 HTR1E SLC45A4 DRGX OR2M4 TWIST2 IRF4 CUX1 ADCK5 IGSF21 SPATA2 PSMD1 FREM2 PGC TMEM106B DACH1 FARP1 ETS2 TGFBR3 PAPPA GLRB NUPR2 ANKRD29 TMEM114 PTF1A OSBPL10 DLC1 PLLP PROKR2 IGF2BP1 MCUR1 B4GALNT3 ACSF3 HDAC9 KAT8 PLXNA2 SHB MAP4K3 CDH11 KLF12 FAM53B FAM120A NTRK2 SNX30 CYLC2 PDE10A SMG9 PLA2G6 RANBP3 CHURC1-FNTB SLIT3 ANKFN1 ZNF69 FOSL2 ATP8B1 PDHA2 LIG4 APBB1IP NDST4 TMEM37 TRAK1 LRRC55 SNX29 CEP68 SYT13 AMIGO1 PPARG ANXA13 SDK1 MGAT4C CSMD3 XYLT1 PEAK1 AEBP2 DAPK3 OR10H5 ZC3H11D ASPH TRPS1 RNF166 SEC16B SMAD5 NPBWR1 CCDC178 TMPRSS7 EPSTI1 FAS KCNT2 KCNE3 MGAT5 FGF5 BARX2 APLP2 PIP5K1B SPATA13 SEMA3D HOXA5 NCEH1 SLC4A10 SLC22A23 OR5M11 RTN1 FGF21 EPHA2 PTGDR2 SGK2 OR9Q1 PWWP2B CFAP298-TCP10L FNIP2 CANT1 KCNH5 EPHB1 GRIN2D CABLES1 NCOR2 TAC1 CDH6 OR6S1 FSCN2 ABCC4 OTOL1 EPB41L1 CD84 ZNF736 TEP1 TLN2 NTN4 PAQR8 SLC15A4 FOXP1 SLAMF6 GRIK3 SPIDR SDC1 MNMIP1 GLYAT CD48 TENM4 FRYL ARHGEF28 TUSC3 DIP2B FBN2 CTBP2 TNRC18 SYT9 SLC8A3 POMGNT1 ZNF782 ITGA4 ADGRD1 CRYBG2 COL25A1 ZNF563 RASGRF1 DOP1B CRYM CA10 TIAM2 ITPRID1 FABP1 AACS ASRGL1 MMP1 SLC9A1 SRD5A2 AKT2 MRPS31 PROX1 FERMT1 MTMR11 FAM81A HNF1A TMPRSS4 ARHGEF1 SLC27A6 ZC3H4 RXFP4 CEACAM5 TBX5 SCN11A MDGA2 GRIN2B GYPC ZNF709 ITPKA ATP8A2 ACOT7 CXCL12 HGF LPIN2 DOCK6 ANXA10 THADA NEFL GNE COBLL1 APP AOC1 SYK SLC10A5 BMPR1B LHX3 KNG1 MYO1D STK39 ARHGEF3 USP44 SMOC2 CDH7 ADAP1 QSOX1 ZNF479 SEMA4D BIK PLB1 ARHGEF10L PCDH1 PLXDC2 ACAN GNAQ CNKSR3 H4C6 GNG11 TTLL5 CARD10 DEFB131A KCNK1 ADRA2A GPC6 RASAL2 GRB14 CWH43 NELL1 MYO5B IRX4 TCERG1L CARMIL1 MPRIP CPPED1 HIBCH FNBP1L USP29 VILL CDK5RAP3 NEDD9 PKHD1 NTN1 USP3 USP7 ANK3 CSMD2 FBXW11 ID2 DPT MYT1L TMEM97 KLK10 BOC CEP43 CRY1 BORCS5 FXYD3 CTSO TECPR2 TSPEAR ZNF395 PDPK1 SPESP1 ACSL3 POLD3 UNC5CL NCKAP5 GTF2IRD1 SGCD ANK2 CMTM4 SH3RF1 ZNF19 CRYBG1 KCNN2 LRIG1 TNFAIP3 LIMK2 CTNNA2 ZFPM2 EPCAM NSMCE1 TTC13 IL1RN AGBL1 B4GALT1 TNS3 DLGAP1 PFKP SREBF2 SOX17 CLDN9 LYPD8 ERBB4 TNIP1 ZNF583 IRS2 CNTN4 C8orf33 GPR35 DNAH9 ANKRD11 ZEB1 CNTNAP2 GNG12 NBEA HSD17B11 MAFB ACAP2 VAT1L CCDC102B CHL1 KIF21A SLIT2 FOXB1 FOS SUOX FHDC1 TRMT9B ADGRL2 ZNF569 PACSIN2 CAPN5 DCTD PTPRQ STK38L TRAF7 CARD11 TOLLIP THSD7A RYR2 GRAMD1B CCDC12 SLC2A1 KIAA0040 OR10W1 APCDD1L LAD1 COTL1 DUSP16 ZNF716 CDH1 HNF4A CYTH4 CACNA1C CALML4 CBLN4 GRM1 MFHAS1 DAP DNAH5 MTCL1 PRKAA1 NAT16 SLC6A15 YBX1 SLC44A1 DSP LTBP4 TMX3 PCDH18 LAMA1 TGFBI OR10A4 LFNG CLINT1 ZNF723 EXOC3L4 TMEM238L NDRG2 PIK3C2B PPP1R2 TMEM132B EDN3 MCU CLIP2 FAT3 CNBD1 LUZP2 DHRS2 ZNF813 WDR72 RHBDF2 KCNK10 SLC35E1 XKR6 RGMB RELL1 CCDC6 RAB11FIP2 XXYLT1 TUNAR PDZD8 SLC7A5 PEBP4 MLH3 SHANK2 SMTN CFAP126 TMEM132D ANXA11 KCMF1 SCN9A CYTH3 MCPH1 KCTD7 MRGBP AGAP1 GABRG2 FOXD2 POC1B OR5M10 ETV6 RAPGEFL1 HKDC1 SHROOM3 GLI3 SOX18 RAPH1 COL3A1 CDH13 ST8SIA6 ATP10B CBLC PGM1 C1orf21 CD9 PHLDA1 SECTM1 FARP2 WAPL HOXA3 TNFRSF11A PRDM6 PTPRZ1 ICA1 ATL3 ADD3 ADGRG7 WNT5A PDCD6 CTAGE4 DOCK5 MSRB2 DENND2B TDRP FLRT2 RGS20 PRKCG CYP2S1 EN2 ERGIC1 LAP3 ADAMTS17 XPNPEP1 HSD17B2 LIPH SLCO4A1 CMC2 EPS8L2 MYOM1 FAT1 CELF2 OR5AK2 PCSK6 ZNF439 HOXC12 OR14I1 IFT172 DST RBM47 ACSL5 MANSC1 SEMA3E SYT1 ZFHX3 ELF3 PEX5L DCDC2 SCN4B TNFSF12-TNFSF13 TPRN DGKD METAP1 PPFIBP2 OLIG1 ZFTA FERMT2 EPN1 GOLIM4 CTC1 SOCS2 DNM3 SEMA5A BDKRB1 SSBP3 ELFN2 CYSTM1 RAD50 PREP SEMA7A PSPC1 ARMC2 RAB6D F7 LRRC1 MGLL EEIG1 C12orf42 IHH ANO2 PTPRT ZNF331 GABRG3 NWD2 KLHDC7A PDE3A MON1B CARTPT CADPS SNUPN RUNX1T1 ANKS6 SORBS2 FGFR4 GRIA1 PHGR1 DTX2 ADCY1 EPHA5 ITPR1 ARHGEF4 FGF6 CRKL JUP ZNRF3 HIF1A DCLK1 AJAP1 SLC40A1 UBR4 FLT1 VSTM2B ADGRL3 GPCPD1 MEX3A L3MBTL4 ARHGAP44 NSG2 CDKAL1 ADGRL4 RAPGEF5 DOCK4 BET1 MAPRE3 TBC1D16 SNTB1 ANO3 DLL4 CASZ1 XKR8 SPP2 PCDH17 NPAS2 ITGA6 TRNP1 CALCRL CCNE1 EMP3 KLK11 XTBD1 F3 RAI14 HIP1R ECHS1 TENT2 PFKL GLYATL1 GPRC5C ARFGEF3 MB21D2 CRB2 HOXB1 IL20RA TSPAN19 PTGFR CALB2 DEPDC1B KCNU1 AKR7A3 GATA6 CDH8 BICRA MAP3K21 TSPAN14 ABLIM3 LRRIQ1 SLC4A3 KIF3B ZCCHC24 KLF5 SLC5A1 PRR16 RAD51B BMP7 OR10H3 ZNF429 GRIA4 ANKS1B S100P CYP3A5 CTDSPL WSCD1 ALS2 TRPM5 PLAAT3 SCNN1A BABAM2 PPM1E ATG2B NHSL3 COBL PLEKHG6 MCTP2 FGF3 MPZL1 CALN1 HOXD3 TCF4 TIMD4 DYM DMRT3 ZNF728 CSMD1 OR9H1 GK2 ESRRG CCSER1 PRUNE1 HDHD3 TANC1 TNFRSF10A CYP1B1 PKDCC BDKRB2 ZNF763 TCF20 MISP ADRB1 GPR158 FHIT ADAMTS5 RAPGEF1 TBX4 TAFA1 DOK5 TMPRSS5 NPAS3 TENM2 TRIB3 ZNF175 GADD45A TMEM132C COL4A1 SNRPC AP1S3 OR2L3 CDH4 HMOX1 PAK1 KRT19 CADM2 NELFA ABHD12 ASPSCR1 SLC39A14 GALNT8 CACNA1B LCLAT1 GREB1L LRRC23 ITPR3 ZNF729 NRCAM SIPA1L3 GLIS3 OR2AG2 MIDEAS KCNQ1 RIN2 AK4 USP54 CNTN5 FUT2 PROCR EPAS1 FPR3 GGCX HLCS PTCHD4 NAPEPLD MYOCD OR1S2 PDE4D PGAP3 MAPK10 SERINC2 DCDC2C FRMD4B CA12 NTRK3 TMED10 PCGF3 CDH2 LRRC66 ZBTB7C GRAMD1C NUMB MYO15B TRPM3 NT5C2 CDC42EP1 DOCK9 KRTAP13-1 TM9SF3 HOOK3 ARHGEF19 TERT PLEKHA6 METRNL NOL4 PRR15L DOT1L EYA4 NGF CMIP NGEF UBASH3B EFNA5 TMEM51 C19orf12 EDNRA ADAMTS16 DNAH11 KRT8 APOBEC1 AHI1 MAIP1 C6orf132 PRDM14 AFDN CLDN7 LYPLA1 NDST1 MGAT3 CLRN3 NOL4L KRT18 MAGI2 ST18 STARD10 ZNF730 PARD3 GLP2R TMEM176B MYO10 ARHGEF16 UQCR10 LAMC1 FYN FBLIM1 CAPN15 CNOT11 UTRN TNIK NCBP3 SGPP2 ZFP64 AKAP9 RGS17 SEC61G FBXW8 BMP3 ASXL3 ITGA1 ADAM28 SLC7A7 VWDE ANKRD40 CLDN18 EPHB3 SERPINB5 SLC37A4 ABCC5 ZNF570 NRG1 SLC12A9 IFFO1 MSRA OR11L1 CYP4F12 HMGCS1 NEGR1 VDAC1 PARD6B VEGFC CCDC51 CEMIP2 IFI44 BASP1 ALCAM OR5AN1 MSLN ARHGAP10 MAX AAMP DNMBP RBFOX1 HTT B3GNT3 MTX2 POU2AF1 ERG GPR37L1 PDSS2 ARID5B PAH FOXF1 GLG1 SACK1B MPDZ INPP5A LBR UBE2E2 CORO2A AP5M1 IFT38 FPR1 GABRB3 ZFP36 ATP10A RASSF10 TBC1D1 UNC13C MAPKAP1 HYDIN SCGB2B2 GSAP PDXK SIGLEC10 AKAIN1 IGF1 S100A10 SPATA16 GLI2 RARB LACTB2 EPB41L3 TLL1 SLC35F4 DLG2 MAPK3 DPYD ATP11A SQOR EVPL ZNF470 TSPAN15 GSE1 ANO1 GMDS GRIN2A TEX2 MYF6 NPSR1 ARPIN SYT6 DGKB VPS37C ZNF609 PTPRF BIN3 BTBD19 PFDN4 ELOVL7 CEACAM18 ROCK2 IFNGR1 NCOA2 NFIX SMOX IDH2 ZMIZ1 EZR PRSS16 FAT4 IFFO2 NRP2 CAMK2G GALNT13 CNTNAP4 KIFC3 ASPRV1 H1-2 IRF2 DNM2 SPIRE2 RGS7 SIGLEC12 PCP4 NKAIN2 TAFA5 PALS2 RNF4 ANKFY1 RAP1GAP2 PLAT SEL1L3 PTPRN2 GRK5 PGCKA1 CHSY3 TPTE GALNT7 FAM174A C6orf118 CNNM4 IRF8 SLC16A5 CLTB INF2 HDAC4 TBC1D14 C1QL2 TMEM63A SCAP ZNF93 TMPRSS2 KCNA5 HTR1B EXOC6 ZNF710 RAPGEF2 RAB11FIP4 CLXN OR1F1 PRDM16 EHF ZFPM1 ZNF492 HHLA2 IGF2BP3 SYNE2 PDGFA CNNM1 CFH SEPTIN2 AGMO TRIM67 OSBPL5 CYP4F3 ABCA2 PIBF1 COL22A1 MAPRE2 SYNPR UNC5D PRKACB USH1C WWC1 SSTR5 FAM107B TPRG1 FBXW10 ADAMTS18 ABLIM1 EPS15L1 CLDN3 CDKL1 TACR3 MYL10 BMP4 NEDD4L TMEM132E ST14 KRTAP20-3 AGPAT2 FGD4 VGLL2 PRKAB1 ANKRD40CL LPP ENC1 SERTAD2 FAM114A1 SMAD6 ALAD PRSS8 PLBD1 ZNF836 CLEC2B ANXA4 KLRK1 PKD1 KCTD8 SLC25A48 KCNK5

Column: mmc10.xlsx-A_Subtype_DMRs-geneSymbol
Genes (1184): CEACAM5 SECTM1 PLEKHA7 KRTAP20-3 SLC37A1 KCNA5 OTOL1 USP54 SLC6A15 ARHGAP32 ITPRID1 CAPN8 ZNF540 SSTR5 SPIRE2 TPTE EPAS1 CDH6 CFAP298-TCP10L TBX5 RNF4 STEAP2 CTAGE4 EPHB1 MRGPRX1 FERMT1 OSBPL10 ZNF492 RXRA OR2L3 C1orf87 ZNF439 MGAT3 AGBL1 ICA1 SLC27A6 CCDC178 DSCAM TMEM108 LIG4 GLG1 ABHD12 PDE3A CALB2 CYTH4 PRR15L PARD3 EPS8L2 IL20RA ARMC2 CRY1 PTGDR2 CACNA1C ITGA6 IGF2BP1 KCNE3 OR5AN1 SNRPC NCOA2 GLI2 SYNE2 GMDS CARD11 RELL1 KRTCAP2 LRRIQ1 SNORC SLC37A4 ZFP36 PPARA UBASH3B OR2M4 MISP FOXP2 GAS6 HSD17B11 ZBTB7C CELF2 EYA1 FBXW8 PRKACB ERBB4 DUSP16 IRF8 GK2 ZFPM1 SYT13 PFDN4 SCNN1A MMP1 RAB40C ADRA2A KIFC3 ZNF93 SEPTIN9 SIGLEC8 CRB2 SLIT3 CAMK2G CACNA2D1 COL22A1 ECHS1 MEGF6 RGS17 ARFGEF3 RXFP4 ACOT7 CA10 ADGRL3 RYR2 PRSS8 CANT1 GOLIM4 FLRT2 ST6GAL2 NPBWR1 ARHGEF16 VAT1L TRPS1 PGCKA1 SLC2A1 CNNM1 TBC1D14 RANBP3 AP5M1 BABAM2 MTMR11 HGF AAMP ANK2 VILL NOL4 SEPTIN2 CYP1B1 VOPP1 OR1F1 DCDC2 MMUT PDHA2 SEMA3E HTR1B ADAMTS16 DOP1B TBX4 MSRA MAPRE2 TMEM185B FGD4 DDAH1 HNF1A ATP8B1 TRIM67 ARHGEF4 ADRB1 IRF4 PACSIN2 NDRG2 FERMT2 FOSL2 SIRPB2 RTN1 LYPLA1 MFHAS1 HOOK3 NOL4L TNFRSF11A NEDD4L SHROOM3 DSP AKT2 RASSF10 CTSE PEAK1 PWWP2B SLC25A25 AFDN TWIST1 ZNF331 GRIA1 DOK5 TMEM238L SYK NKAIN2 TMEM37 MAIP1 IGF1 TMEM132B PDE10A NT5C2 DGKD AEBP2 CYP4F3 AFF1 NCEH1 OR5K2 UNC5C ADAP1 RGS7 CEMIP2 ST18 PLEKHA6 OR10Q1 SPATA2 MSI2 HKDC1 RAP1GAP2 ZFP64 SIGLEC10 MEX3A NCBP3 FARP1 SEMA5A ANXA4 TRAF7 FOXF1 LIMK2 SLC16A5 DEFB131A LPP GCNT3 PRDM16 EDNRA IFI44 IFT38 MPZL1 SLC4A10 CCSER1 NEDD9 B4GALT1 GRAMD1B GPRC5C GSAP ADGRG7 COBLL1 ST14 CORO2A LRP1B PSMD1 YBX1 SLC35E1 PTPRQ HOXB1 LIPH SMTN ATP10A COBL TMEM106B PDCD6 ACAP2 CLRN3 CNNM3 TSPEAR WDR72 TIMD4 GRIK3 APBB1IP STARD10 HNF4A CHN2 PKD1 ANKFY1 LRIG1 AK4 TMEM51 PRSS16 FOXD2 CCDC12 LGALS3 ADGRD1 POLD3 IFT172 BIN3 CD84 SNTB1 PFKP MYT1L LRRC55 ANXA13 GPR158 TMEM97 GGCX SLC5A1 KCNK1 TMEM63A CADPS RAB11FIP4 SSBP3 TLN2 AGR3 POU2AF1 SDK1 EFNA5 ATL3 CCDC6 ITPKA RHBDF2 WNT5A NCKAP5 HOXD3 GLI3 CBLC ANKRD29 KALRN OR9Q1 GRK5 PDZD8 GNG12 TPRG1 GABRB3 PTF1A ARHGAP44 ABCC5 PIK3C2B SFRP4 ZNF570 CBLN4 PKDREJ BET1 CYP3A5 UTRN CXCL12 UBALD2 MSLN ZNF709 UNC5D CMTM4 KLK11 SPATA13 TNFSF12-TNFSF13 KLHDC7A DPYD CYP26A1 EPHA5 LCLAT1 ASPH TMEM176B CNTNAP4 KCNN2 DRD1 TWIST2 PAG1 CDH1 PTPRF HOXA2 USP3 ALAD LAMC1 PGAP3 BICRA CYP4F12 C12orf42 FOXB1 CFAP299 OR6S1 H4C6 PLA2G6 TUNAR BMP3 FLNB CSMD3 CDH17 NGF F7 LAP3 SKI CA12 USP44 GPR35 FBN2 GRIN2D INAFM1 DAPK3 OR1S2 FRMD4B ESRRG RGMB SYT6 GRB14 KIF3B VEGFC EPSTI1 ZNF728 GBE1 DGAT2 MYOCD NGEF ARHGEF1 HDHD3 FARP2 DAP CD9 GRIN2A FAM81A SIGLEC12 SCN11A EZR MYO10 RAB6D GRAMD2B CRACD PKDCC DCDC2C RAPGEF1 PHGR1 VGLL2 NAPEPLD ANXA10 ZNF479 COL8A1 FBXW10 TNIK RNF166 CHURC1-FNTB HDAC9 FGFR4 TECPR2 PALLD MAX OSBPL5 KCNH5 ADAMTS18 XTBD1 LAD1 EMP3 TECRL C1QL2 PTPRT NSMCE1 PRUNE1 KHDRBS2 TNRC18 DMRT3 EEIG1 UQCR10 IFFO2 NBEA NHSL3 NDST1 ABLIM3 CALN1 HAND1 ADAMTS17 ANXA11 CCDC102B FGF6 PRKCG PCDH17 PPFIBP2 PCDH1 GPR37L1 WWC2 ZNF367 GALNT13 BIK TIAM2 BORCS5 MIDEAS MAPKAP1 PHLDA1 KIF21A RAD51B SMAD6 BMP4 TLL1 ARHGDIA RASAL2 CSMD1 CLDN7 LOC101928044 PREP NSMCE2 UNC5CL SLC4A3 ACTRT2 SACK1B MYH14 DEPDC1B TBC1D1 FYN SORCS3 CHL1 TM9SF3 NLRP11 CARTPT STC2 RPS6KC1 SEC61G GREB1L RUNX1T1 LRRC66 PDXK CNTNAP2 AACS SEC16B TCTN3 FOS TEP1 ANKFN1 S100A10 CDH7 NCOR2 NLRP1 GLP2R TSPAN14 SLC8A3 ACSF3 LRRC1 TCERG1L PDPK1 MGAT5 CRYBG1 ARID5B PAPPA TANC1 IL17RE HHLA2 OR10W1 OR10H5 LUZP2 SREBF2 WSCD1 ABCA2 CLDN3 EXOC6 KCTD7 KL UBR4 EDN3 ADAM28 CELA3A ANO2 DLGAP1 C19orf12 FHDC1 SEMA7A PLAAT3 TMPRSS4 ANO1 SIPA1L3 DHRS2 NFIX PRKCA DRGX DLG2 RAPH1 KCTD8 S100P BTBD19 CDH2 TCF20 ETV6 DGKB KAT8 ELOVL7 BASP1 FOXP1 LLGL2 NPSR1 ZNRF3 CDH13 TMPRSS7 INF2 FAT3 ARPIN PPP1R2 PCDH18 CTNNA2 SNX29 CALCRL PEX5L VDAC1 ZC3H11D OR5M11 SLC35E2B EVPL FBLIM1 PKIA DENND2B ZNF730 L3MBTL4 DCTD MB21D2 CYSTM1 TRPM5 DNM3 MRGBP SH3BP4 PGM1 PTPRO SPOCK3 NWD2 H1-2 INPP5A SPP2 MON1B PCGF3 FAM120A B4GALNT3 FRYL SUSD6 IFNGR1 ASRGL1 GPC6 ANKRD40 VSTM2B PTPRN2 CAPZB CDH8 SEMA4D KCNQ1 TNK2 SH3RF1 MAPK10 ATP8A2 TAFA5 AMIGO1 HPCAL1 ZFHX3 OR2T11 ZNF395 GYPC GABRG3 WAPL SCN4B CLDN9 HMOX1 ZNF782 MYL10 FAM114A1 CRYM ADAMTS5 ROCK2 IHH SLCO3A1 SLC22A23 ZNF569 TSPAN19 ENC1 DIP2B TOLLIP NUMB NTN4 FNBP1L EPB41L3 PSPC1 EXT1 PAK1 NTRK2 ZNF583 GATA6 CDR2L NRCAM ANKRD11 EPN1 LAMA1 FXN SPIDR AKR7A3 ITGA4 SUOX CD300A OR14I1 GALNT8 CEP43 AOC1 ABLIM1 CDH4 ELFN2 HOXA3 GRAMD4 TMPRSS2 OR10H3 CLTB LFNG ABTB2 PROX1 PLB1 MANSC1 MYO5B CNKSR3 LYPD8 COTL1 NAT16 ASPSCR1 DST OBI1 DTX2 IGSF21 XYLT1 FAM107B ARHGEF19 EHF SOX17 KLK10 KLF12 CLDN18 MDGA2 FPR3 AP1S3 GADD45A IDH2 DOCK5 RIN2 PCSK6 COL4A1 NFATC1 SERTAD2 GNG11 XPNPEP1 POC1B SH3RF2 C6orf118 CAPN9 COL25A1 TTYH3 PAH IGF2BP3 TGFBI PCP4 TEX2 TINAG TRIB3 TNFAIP3 GSE1 PRKCE CARMIL1 PRKAA1 RNF32 AJAP1 PLAT CACNA1E PRMT8 DAB2IP SLC44A1 TMED10 IRX4 ALX1 DOCK6 CAPN15 ZNF710 ZNF813 TENT2 NDRG1 TBC1D5 CNTN4 USP29 OLIG1 BMPR1B FGF21 OR10A4 FXYD3 GLRB SCN9A ZFPM2 FAM174A ARHGEF3 ELF3 WWC1 LOC124903767 SERPINB5 PRKAB1 RELB CWH43 CARD10 MGAT4C SGPP2 SGCD MAPK3 SMOX HYDIN TRAK1 CYLC2 KRT8 TNFRSF10A JUP IRS2 CFAP126 THADA ZNF429 CTSO KCNT2 SNX30 PKHD1 MAFB WSCD2 KRT19 NHSL1 KLF5 TPRN TBC1D16 NUPR2 PROCR HIF1A TRIM16 ARHGEF10L TRABD2B FAS SOCS2 SPTLC2 CLEC2B ZNF729 RAD50 RARB BMP7 ZNF19 SRD5A2 BDKRB2 SLIT2 SMG9 ZFTA TTLL5 SDC1 SP8 HLCS ZNF736 KDR GNE SNUPN TRNP1 GLYAT NTN1 LOC124902707 ZNF609 ALCAM SPINT2 DPT ANO3 CLINT1 FHIT HMGCS1 MAP3K21 PLSCR5 CEACAM18 ZC3H7A ERGIC1 PEBP4 CAPN5 ACAN HOXA5 MPRIP ZNF563 SAE1 NEFL RBM47 CDKL1 TMEM132C MECOM PDSS2 TENM4 PGS1 PTCHD4 TCF4 STK38L FNIP2 TEX44 FAT4 SERINC5 UBE2E2 NDST4 ASXL3 PDZRN4 FREM2 GTF2IRD1 EYA4 CYP2S1 SLC40A1 EGFR DLC1 CRKL B3GNT3 PPM1E PRDM6 MCPH1 AGMO ZNF175 METAP1 OTOGL MYO15B CNTN6 IFFO1 HDAC4 DACH1 MYOM1 GALNT7 APCDD1L SORCS1 CFH PARD6B LACTB2 ID2 FNDC3B HIBCH SLC7A7 GRIN2B ZNF716 ANKRD40CL CYTH3 SLC12A9 SKP2 PGC RGS20 TMEM114 CNTN5 PPIAP59 FAM135B PIP5K1B MCTP2 TRPM3 SPATA16 ANKS1B PROKR2 RAPGEF2 CCDC51 DAB1 EPHB3 SMOC2 ZNF470 ZEB1 MCUR1 RAPGEFL1 DNMBP TMEM132D FGF3 OR11L1 CDK5RAP3 MAGI2 ADGRL2 VWDE SMAD5 CCNE1 XKR6 DYM SLC7A5 TMPRSS5 CHDH APLP2 CNOT11 ARID1B AUTS2 MYO1D AHI1 OR5AK2 SLC9A1 MTX2 XXYLT1 HES1 NTRK3 PSD3 GNAQ SERINC2 MTCL1 SLCO4A1 MAP4K3 FAM53B PDGFA CASZ1 EXOC3L4 BARX2 ARHGAP28 LRRC23 SDR16C5 HSD17B2 ALS2 EPS15L1 CMC2 HIP1R ERG TSPAN15 SHANK2 PPARG MRPS31 RAB11FIP2 SLC35F4 NRP2 AGBL4 TMX3 ETS2 KNG1 LOC124903442 MCU TAS2R1 MAPRE3 FABP1 DOCK4 TUSC3 ARHGAP10 LOC124900252 DNAH9 LHX3 KCNU1 ISL1 ATP11A CTDSPL DNM2 ADD3 TTLL11 IL1RN ABCC4 CUX1 CNBD1 AGPAT2 SLC15A4 PFKL SPESP1 KCMF1 ZNF69 EPCAM SOX18 SLC25A48 SYNPR ALPK2 PTGFR DLL4 FSCN2 SGK2 ANKRD36C TMEM132E AKAP9 MGLL TAC1 DOT1L CABLES1 USP7 OR9H1 DNAH11 NRSN1 MLH3 RBFOX1 METRNL OR5M10 PRKD1 LTBP4 ZNF763 OR2AG2 LPIN2 COL3A1 HTT BOC ANK3 PLBD1 AGAP1 FUT2 RASGRF1 F3 DNAH5 GPCPD1 APP PLEKHG6 BLACAT1 STK39 ARL15 SCGB2B2 ARHGEF28 SLC10A5 KRTAP13-1 SLC45A4 TTC13 ITPR3 KIAA0040 CALML4 KCND2 SEL1L3 GRAMD1C TPD52 ANKS6 UNC13C DOCK9 SLC39A14 EPB41L1 SLAMF6 ZNF836 CLXN GLYATL1 CRYBG2 ITGA1 NSG2 PDE4D NPAS3 NEGR1 THSD7A CTC1 CHSY3 SQOR LGALS4 ACSL5 MSRB2 ZCCHC24 ITPR1 SYT9 SCAP GRM1 GBX2 PRR16 KRT18 TACR3 PLLP ATG2B PTPRZ1 XKR8 RAPGEF5 TNIP1 TGFBR3 PIBF1 PECAM1 ZMIZ1 C6orf132 CEP68 KCNK10 KLRC4-KLRK1 CDC42EP1 TNS3 PAQR8 MINDY1 POMGNT1 TERT CDKAL1 C1orf21 CDH11 DCLK1 ADCK5 CACNB2 TRMT9B ZNF723 CLIP2 ADCY1 LBR CTBP2 PALS2 IRF2 NELFA SIGLEC6 APOBEC1 USH1C HTR1E CNNM4 FAT1 NRG1 GABRG2 FPR1 STIL RAI14 PLXDC2 NELL1 PLXNA2 FLT1 SORBS2 CSMD2 SEMA3D ATP10B TDRP FBXW11 MPDZ CPPED1 CADM2 PRDM14 CMIP CD48 EPHA2 KCNK5 ZC3H4 ST8SIA6 CACNA1B KLK5 LRCH1 QSOX1 TENM2 SYT1 ASPRV1 VPS37C ACSL3 HOXC12 AKAIN1 ADGRL4 TAFA1 FGF5 EN2 MYF6 GRIA4 MNMIP1 BDKRB1 GLIS3 C8orf33 NPAS2 SHB
